Paper: PMC4851915
Source: Rummagene, which extracts columns of genes from supplementary tables. Genes are given as human symbols even where the study used another organism, and not in the table's order.

Column: v1.xml-Table_2-factorname
Genes (12): AHR, DBP, EBF1, HES1, HSF1, MAFA, MAZ, MECP2, REST, SOX10, TRIM28, YY1
